Paper: PMC6859068
Gene lists read by software from the paper's tables and supplementary files (Rummagene). Names were converted to human gene symbols, whatever the organism studied; row order is not kept.

Column: EMS84045-supplement-Supplementary_data_set_1.xlsx-Sheet1-Unnamed_2
Caption: with good overlap between RBPs identified in K562 and HepG2 cells (Fig. 3 and **Supplementary Data Set 1**)
Genes (113): NONO DDX55 HNRNPU RBM15 CPSF6 FASTKD2 PCBP2 LARP7 DHX30 GPKOW SUB1 SLTM FXR2 BCCIP LIN28B CSTF2T AGGF1 PPIL4 HLTF KHDRBS1 HNRNPC EWSR1 U2AF2 SERBP1 DDX3X YBX3 DROSHA TIAL1 HNRNPK RO60 TNRC6A RBM27 QKI FXR1 LSM11 FMR1 DDX59 ZNF622 SMNDC1 LARP4 PUS1 GTF2F1 SFPQ SUGP2 AUH SLBP CDC40 UCHL5 IGF2BP2 TIA1 EFTUD2 DGCR8 RBFOX2 PTBP1 AARS1 CSTF2 U2AF1 SF3A3 RPS5 IGF2BP1 HNRNPUL1 IGF2BP3 GEMIN5 SRSF7 NKRF NCBP2 ZRANB2 XPO5 EIF4G2 GRSF1 ILF3 GNL3 HNRNPA1 UPF1 SUPV3L1 NSUN2 NPM1 RBM22 XRN2 SF3B1 DDX6 PRPF8 CPSF1 RPS11 FAM120A KHSRP NOL12 TAF15 FKBP4 FASTKD4 DDX24 HNRNPM XRCC6 MTPAP FUBP3 AKAP8L STAU1 EIF3D PPIG BUD13 SRSF1 PUM2 FTO SF3B4 SBDS DDX42 SND1 METAP2 SAFB2 TARDBP SRSF9 YWHAG TRA2A

Column: EMS84045-supplement-Supplementary_data_set_4.xlsx-Tab2_origin_of_eCLIP_datasets-eCLIP_data_for
Caption: consortium16, together with available iCLIP experiments from our lab (which are all listed in **Supplementary Data Set 4**)
Genes (112): SF3B1 TARDBP UCHL5 HNRNPUL1 SERBP1 EIF3D DDX59 DDX24 KHSRP U2AF1 PPIL4 RO60 DKC1 XRN2 AGGF1 UPF1 SFPQ CSTF2T IGF2BP1 GTF2F1 U2AF2 GNL3 SF3A3 AUH HNRNPC XPO5 KHDRBS1 SAFB2 PRPF8 FMR1 BCCIP SUGP2 SF3B4 SUPV3L1 DROSHA NSUN2 GRWD1 SLBP PUM2 NONO ZRANB2 HLTF TNRC6A IGF2BP3 METAP2 RBFOX2 DDX6 DHX30 RBM27 SRSF7 MTPAP CPSF6 FXR2 TRA2A ZNF622 LARP7 FASTKD2 RBM15 NKRF BUD13 RPS5 FAM120A LARP4 DDX42 SRSF9 EIF4G2 AKAP8L SRSF1 YBX3 SLTM DDX55 HNRNPU DGCR8 LIN28B IGF2BP2 DDX3X GEMIN5 SUB1 PPIG GRSF1 QKI NPM1 PUS1 YWHAG EFTUD2 FTO FUBP3 RBM22 NOL12 TIA1 HNRNPA1 FXR1 CSTF2 PTBP1 HNRNPK FASTKD4 PCBP2 HNRNPM EWSR1 AARS1 ILF3 TAF15 RPS11 SMNDC1 LSM11 SBDS XRCC6 CDC40 NCBP2 GPKOW FKBP4 SND1
